Paper: PMC12274589
Gene lists read by software from the paper's tables and supplementary files (Rummagene). Names were converted to human gene symbols, whatever the organism studied; row order is not kept.

Column: 41392_2025_2304_MOESM1_ESM.docx-0-Table_1_Metabolic_enzymes_in_RNA_pull_down-MS
Genes (58): MCCC2 TALDO1 PCYT1A PKM MCCC1 MARS1 DLAT ATP5F1A SUCLA2 PCCA PGD HSD17B10 ASNS PHGDH PC NDUFV1 GANAB HMGCS1 UQCRC2 PCCB GSTP1 ALDOA HSD17B4 MAN1A1 GFUS PYGB CTPS1 GPI MRI1 MDH2 AGK PYGL PCK2 RPN2 PFKL FH ALDH3A2 ACSL4 STT3A FADS2 NQO1 AHCY AGPS NAMPT UGDH NDUFS2 IDH3B GFPT1 FASN DDOST SUCLG1 GLS MAT2A IDH1 NDUFS3 GCLM AK4 AKR1C1
